Paper: PMC12017940
Gene lists read by software from the paper's tables and supplementary files (Rummagene). Names were converted to human gene symbols, whatever the organism studied; row order is not kept.

Column: ANU2025-9667909.nxml-Table_1-Gene
Genes (16): A4GALT, ACSS2, ADPGK, CPT1A, CPT2, DLAT, FAS, GAPDH, GPI, LPL, PGAM2, PGK1, PGM1, PNPLA2, SREBF1, TPI1
